Paper: PMC7666215
Source: Rummagene, which extracts columns of genes from supplementary tables. Genes are given as human symbols even where the study used another organism, and not in the table's order.

Column: 41467_2020_19502_MOESM5_ESM.xlsx-proteinGroups-Unnamed_1
Caption: spectrometry (MS) after stable isotope labeling by amino acids in culture (SILAC) (Supplementary Data **3**)  Supplementary Data 3
Genes (199): ADAR, AHCY, AHNAK, ATOX1, ATP5F1C, BAG2, CAD, CAPZA1, CAPZB, CBX3, CDK2AP1, CENATAC, CFL1, CHD4, CHD7, CLTC, CNN3, CRKL, CSE1L, CSRP2, CSTB, CTPS1, DDX1, DDX17, DDX47, DDX5, EEF1A2, EEF1B2, EEF1D, EEF1G, EEF2, ELAVL1, ERH, ERP44, EZHIP, FARSA, FARSB, FASN, FAU, FBL, FBXO22, FBXO3, FLNA, FLNC, FN3KRP, G6PD, GAPDH, GART, GATAD2A, GATAD2B, GFPT1, GMPS, GPX4, H1-0, H3-7, H4C1, HADHB, HDAC1, HDAC2, HDAC6, HNRNPA2B1, HNRNPA3, HNRNPC, HNRNPK, HNRNPU, HSPA5, HSPA8, HSPA9, HSPB1, HSPD1, HSPH1, IMPDH2, IPO5, KIF2C, KPNA2, KPNA3, KPNA4, KRI1, LANCL1, LGALS1, LMNA, LYPLA2, MACROH2A1, MAP4, MATR3, MBD2, MBD3, MCM3, MCM5, MIF, MSH2, MTA2, MTA3, MYH9, NPM1, NUDC, NUDT16L1, OPA1, PALLD, PARK7, PARP1, PCBP1, PCBP2, PCMT1, PDIA6, PFN2, PHB1, PHB2, PKM, PLEC, PNN, POLDIP2, PPIA, PRDX1, PRDX2, PSME3, RACK1, RBBP4, RCC2, RPGRIP1L, RPL10A, RPL11, RPL12, RPL13, RPL14, RPL15, RPL18, RPL18A, RPL19, RPL21, RPL22, RPL23, RPL23A, RPL24, RPL27, RPL27A, RPL28, RPL29, RPL3, RPL35A, RPL36, RPL38, RPL4, RPL5, RPL6, RPL7, RPL7A, RPL8, RPL9, RPLP1, RPLP2, RPS11, RPS12, RPS13, RPS14, RPS15A, RPS18, RPS19, RPS2, RPS20, RPS21, RPS23, RPS25, RPS28, RPS3, RPS3A, RPS6, RPS7, RPS8, RPS9, RPSA, RTCB, RTF2, S100A2, S100A6, SERBP1, SHROOM3, SKP1, SMAD9, SNRNP200, SNRPA1, SNW1, SRCAP, SRP19, SRP9, SRSF3, SRSF7, STRAP, TMEM33, TRA2B, TRIM25, TSLIG3A, TUBB, TUFM, TXN, VIM, ZC3HAV1L, ZNF22, ZNF831

Column: 41467_2020_Article_19502.nxml--Target
Caption: temperature (RT), or pre-extracted with 0.25% Triton-X100 (Serva) in cytoskeletal buffer (10 mM Hepes-KOH, **3**)  List of primary antibodies53BP1ATMpATM (S1981)BRCA1BRG1CHD7CHD4CHK1pCHK1 (S345)DNA-PKcspDNA-PKcs (S2056)FK2GemininGFPH4panAcHDAC1HDAC2Ku80LIG3LIG4MDC1p53PARPARP1PCNARAD51RNF8RNF168RPA32pRPA32 (S4/S8)α-TubulinXRCC4γH2AX
Genes (16): BRCA1, BRCA2, CHD4, CHD7, HDAC1, HDAC2, LIG3, PARP1, PARP2, PARP3, POLQ, PRKDC, RNF168, RNF8, SMARCA4, XRCC4

Column: 41467_2020_Article_19502.nxml--Protein
Genes (19): ATM, BRCA1, CHD4, CHD7, CHEK1, HDAC1, HDAC2, LIG3, LIG4, MDC1, PARP1, PCNA, PRKDC, RAD51, RNF168, RNF8, RPA2, SMARCA4, XRCC4

Column: 41467_2020_19502_MOESM3_ESM.xlsx-Sheet1-Supplementary_Data_1_Average_number_of_53BP1_and_γH2AX_foci_per_nucleus
Caption: new chromatin modifiers that might act upstream of the DSB repair pathway choice modulator 53BP**1**  Supplementary Data 1
Genes (295): ABRAXAS1, AHCTF1, AHDC1, ANAPC5, APEX1, APLF, ARF1, ARID1B, ARID2, ARID5B, ASF1B, ASH1L, ASPG, ASPNAT, ASXL1, ASXL2, AURKA, BANF1, BCL11A, BCL11B, BMI1, BRD4, BRD8, BTAF1, CAPRIN1, CASP14, CASP7, CASS4, CBLL1, CBX4, CDC14B, CDC6, CDK2, CDKN1B, CDT1, CENPT, CFAP300, CHD1, CHD2, CHD4, CHD7, CHD8, CHD9, CHUK, CLK1, CLSPN, CRTC2, CSE1L, CTBP1, CTCF, CUL4A, DDA1, DDX17, DDX21, DDX25, DDX5, DHX9, DMAP1, DNAJA1, DNAJB12, DNAJB2, DNMT1, DNMT3A, DNMT3B, DNMT3L, DSCC1, DUSP11, DZIP3, E2F8, EED, EHMT1, EP400, EPC1, ESPL1, ESR2, EZH2, GINS1, GMNN, H1-0, HDAC1, HDAC2, HDAC3, HDAC4, HDAC6, HDAC7, HDAC9, HIP1, HIP1R, HLTF, HMGB2, HMGB4, HMGN1, HNRNPU, IKBKB, IKBKE, INCENP, ING1, ING3, IPO7, IPO9, IRAK4, ISG15, JAK2, JARID2, JMJD1C, KAT2B, KAT5, KAT8, KDM1A, KDM4D, KIF15, KIF20A, KIF22, KMT2A, KMT5A, LARP4, LARP6, LDB1, LMNA, LMNB2, LPCAT1, LPCAT2, MACROD1, MACROH2A2, MALT1, MBD1, MBD3, MCM10, MCM2, MCM3, MCM4, MCM5, MCM6, MCM7, MEAF6, MIB1, MORF4L1, MORF4L2, MPHOSPH9, MRFAP1L1, NAA40, NCBP1, NEDD4L, NEK1, NEK11, NEK2, NEK4, NEK7, NLK, NONO, NSMCE2, NUMA1, NUP133, NUP153, NUP210, NUP214, NUP35, NUP62, NUSAP1, ORC2, ORC3, ORC4, ORC5, ORC6, OTUB1, OTUB2, PAF1, PCID2, PCLAF, PCNA, PIAS1, PIAS4, PLK4, PML, PPARG, PPP1R10, PPP1R8, PRC1, PRKCA, PRKCB, PRKCG, PRKCH, PRKDC, PROSER2, PSMA3, PSMB5, PSMC3, PSMD1, PSMD4, PSMD9, PTAFR, RBBP8, RBMX, RCC1, RFWD3, RNF11, RNF115, RNF146, RNF168, RNF169, RNF20, RNF34, RNF4, RNF40, RNF8, RREB1, RSRP1, RUVBL1, RUVBL2, SAFB, SAFB2, SAP18, SATB1, SATB2, SENP1, SENP3, SENP5, SERBP1, SERPINH1, SETBP1, SETDB1, SH2D2A, SIN3A, SIN3B, SIRT1, SIRT2, SIRT4, SIRT6, SIRT7, SLTM, SMARCA5, SMARCC1, SMARCC2, SMC1A, SMC2, SMC3, SMC5, SMC6, SMPD2, SQSTM1, SRSF11, SSRP1, STIP1, SUDS3, SUV39H1, SUZ12, TAF1B, TAF4, TBK1, TET1, TET2, TET3, THRB, TIPIN, TLK2, TONSL, TP53, TP53BP1, TRIM10, TRIM21, TRIM23, TRIM25, TRIM28, TRIM32, TRIP12, TRRAP, UBA1, UBB, UBE2E1, UBE2E2, UBE2M, UBE2N, UBE2T, UBOX5, UBR5, UBTD2, UIMC1, USP1, USP20, USP21, USP3, USP33, USP34, USP45, USP5, USP8, VHL, VIM, XAF1, XIAP, XPO1, YOD1, ZBTB11, ZNF462, ZNRD2
